Paper: PMC4737245 (part 4 of 6)
Source: Rummagene, which extracts columns of genes from supplementary tables. Genes are given as human symbols even where the study used another organism, and not in the table's order.

Column: STEM-32-2605-s005.xls-Sheet1-Klf4
Caption: Supporting Information Table 5  Click here for additional data file
Genes (1400): AAMP, AANAT, AATF, ABCB8, ABCC10, ABCF2, ABI3, ABRAXAS1, ACAD10, ACAD8, ACAD9, ACADM, ACADS, ACADSB, ACO1, ACOX3, ACSBG2, ACSL5, ACTB, ACTG1, ACTR3, ACTR6, ACYP2, ADAMTS1, ADAR, ADAT1, ADCY4, ADGRA2, ADGRG1, ADIPOR2, ADORA1, ADPGK, ADPRH, ADRB3, AFF4, AFG1L, AFG2A, AFMID, AHDC1, AHSA1, AK2, AKAP1, ALDH18A1, ALDH1B1, ALDH2, ALDH9A1, ALKBH8, ALMS1, ALS2, AMDHD2, ANGPTL4, ANKMY2, ANKRA2, ANKRD10, ANKRD13A, ANKRD27, ANKRD37, ANKRD49, ANKRD53, ANO6, ANP32A, ANXA2, AP3D1, APBB3, APOBEC1, APOC1, APOE, APPBP2, AQP3, AQP5, ARHGAP22, ARHGAP30, ARHGAP9, ARHGEF10, ARL15, ARL4C, ARL5B, ARL6IP6, ARMC9, ARPC2, ARPC3, ASAP3, ASB16, ASF1B, ASNS, ASS1, ASXL2, ATAD3A, ATCAY, ATG16L1, ATG4D, ATG5, ATN1, ATP10D, ATP5F1A, ATP5F1D, ATP5F1E, ATP5MC1, ATP5ME, ATP5MK, ATP5PF, ATP6V0B, ATP6V0E1, ATP6V1F, ATP8A1, ATPAF1, ATXN2L, ATXN3, AURKB, AVPI1, B3GNT4, B3GNT5, B4GALNT4, B4GALT6, B4GALT7, BAIAP2, BAK1, BANF1, BANP, BCL2L11, BCL9L, BDKRB1, BDNF, BECN1, BEST3, BHLHE41, BICD2, BLOC1S6, BOLA1, BOP1, BPIFB2, BRAP, BRF1, BTK, BTN2A2, C1QC, C1QL3, CABLES2, CABP1, CABYR, CACNA1E, CACNB1, CACNB3, CADPS2, CALR3, CALU, CAMK2B, CAMK2N1, CAPNS1, CAPRIN1, CARHSP1, CASP9, CASQ2, CAVIN3, CBX6, CCDC12, CCDC127, CCDC28A, CCDC59, CCDC77, CCDC83, CCDC85B, CCDC93, CCDC97, CCHCR1, CCN1, CCNB1, CCNE1, CCNF, CCNI, CCNL2, CCNT2, CCS, CCT4, CCT8, CD109, CD2BP2, CD3E, CD52, CD55, CD82, CD9, CDADC1, CDC34, CDC42EP3, CDC42SE1, CDC5L, CDC7, CDCA2, CDH7, CDK10, CDK11B, CDK5R2, CDK5RAP1, CDK9, CDKL3, CDKN1A, CDKN2A, CDV3, CELSR3, CENPM, CENPQ, CEP55, CERS4, CERS6, CFAP263, CFAP52, CFC1, CHCHD4, CHEK2, CHML, CHRNA4, CHRNB4, CIAO3, CIRBP, CKAP2L, CLK2, CLPB, CLPS, CMAS, CMTM3, CMTM6, CNBP, CNGA1, CNMD, CNOT3, CNOT4, CNOT9, CNTN2, COBL, COL1A2, COMMD4, COMMD9, COMT, COPE, COPG1, COPS7A, COQ5, COQ8B, CORO2B, COX7B, CPEB4, CPSF3, CPT1C, CRABP2, CREB1, CRIP1, CRKL, CSE1L, CSRNP1, CSRP2, CSTB, CSTF1, CTBP2, CTNNBL1, CTPS1, CTRL, CTSB, CTXN1, CYB5A, CYC1, CYP2S1, CYP4X1, DAB1, DACT2, DAG1, DAPK1, DAXX, DAZAP1, DBF4, DCAF13, DCAF8, DCLK2, DCPS, DCUN1D5, DDAH2, DDIT4, DDIT4L, DDX20, DDX28, DDX39A, DDX51, DDX54, DDX56, DECR2, DEDD, DGKE, DGKZ, DHDH, DHX37, DIMT1, DISC1, DKK1, DLL1, DNAAF19, DNAJB4, DNAJB6, DNAJB9, DNAJC15, DNAJC16, DNAJC30, DOK4, DOP1B, DPH6, DPH7, DPYD, DPYS, DPYSL2, DRAM2, DRC5, DRC8, DRC9, DSG2, DTYMK, DUS4L, DUSP1, DUSP12, DUSP3, DUSP4, DYM, DYNC1I2, DYNC2I2, DYNLL1, DYRK3, E4F1, EBF1, ECH1, ECHDC2, ECSIT, EEF1A2, EEF1D, EEF1E1, EFHD2, EFNB3, EGLN2, EHMT2, EI24, EIF1, EIF2AK1, EIF2S1, EIF3D, EIF4E2, ELAC2, ELF3, ELOVL4, ELP2, EMB, EMC8, EME1, ENO1, ENY2, EPC1, EPC2, EPHA10, EPHB3, EPHB4, EPHX3, EPM2AIP1, EPRS1, ERO1A, ESCO2, ESPN, ESRP1, ESRRA, ETF1, ETFA, ETV4, EXO1, EXOSC4, EXOSC8, EYA1, EZH1, FAAH, FAHD1, FANCL, FARP2, FARSB, FBF1, FBN2, FBXL19, FBXL6, FBXO2, FBXO27, FBXO31, FBXO39, FBXO42, FBXO44, FBXO5, FBXO6, FBXO7, FBXO8, FBXW11, FCHO2, FCHSD1, FEM1A, FEM1B, FEV, FGF1, FGF18, FIBP, FIP1L1, FIZ1, FLAD1, FLCN, FLT3, FMNL1, FNTB, FOLR1, FOXA1, FOXH1, FOXM1, FOXO3, FRAT1, FRAT2, FREM2, FRS3, FTO, FTSJ1, FUBP1, FUNDC1, FUS, FUT9, FXYD1, FXYD2, FZD2, FZD8, G3BP1, GAD1, GALK1, GALR2, GAPDH, GAR1, GATA6, GATB, GCAT, GCN1, GCNT2, GCSH, GDAP1L1, GEMIN4, GEMIN5, GFER, GHDC, GIT2, GJB4, GLA, GLI1, GNA11, GNL2, GNL3, GOLM1, GOT1L1, GP5, GPANK1, GPD2, GPR12, GPR26, GPRC5A, GRIA2, GRK4, GRTP1, GSG1, GSK3B, GSTA4, GSTP1, GTF2E1, GTPBP2, H1-1, H2AC1, H2AC13, H2AX, H2BC9, H3C10, H4C4, H4C8, HADH, HAND1, HCST, HDAC10, HELZ, HERPUD1, HES3, HEXB, HIBADH, HINFP, HIVEP1, HIVEP3, HMG20A, HNRNPC, HNRNPH1, HNRNPH2, HNRNPL, HOOK2, HOXA11, HOXA9, HOXB1, HOXB13, HOXB4, HOXC10, HOXC12, HOXC5, HRK, HS2ST1, HS6ST2, HSD17B12, HSD17B14, HSD17B8, HSP90AA1, HSP90AB1, HSP90B1, HSPA12A, HSPA12B, HSPA2, HTRA2, HYOU1, ICMT, IDH3B, IFI35, IFRD2, IGF2R, IGSF21, IKZF5, ILKAP, IMP3, INA, INO80, INSIG1, INTS10, INTS12, IPMK, IPO7, IQCC, IRAK1BP1, IRF6, ISCU, ISL1, ISLR2, ITFG1, ITPKA, IWS1, JAK3, JAKMIP1, JARID2, JTB, KAT7, KATNB1, KCNA5, KCNB1, KCNH2, KCNH3, KCNH8, KCNK13, KCNK9, KCNN1, KCNQ2, KCNQ5, KCNRG, KCNS3, KCTD13, KCTD6, KDM8, KDSR, KHDRBS3, KIF21B, KIF22, KIF5A, KIFC1, KIRREL2, KIRREL3, KISS1, KLF2, KLF7, KLF8, KLF9, KLHDC3, KLHDC4, KMT5C, KPTN, KYAT1, KYAT3, L3MBTL2, LAMA1, LAMC2, LARGE2, LARS2, LAS1L, LASP1, LDHD, LEAP2, LEFTY1, LEMD2, LENG1, LEPROTL1, LETMD1, LHX9, LIAS, LIG4, LMAN2, LMBR1, LMBR1L, LMLN, LNPEP, LPIN1, LRIG3, LRPAP1, LRRC2, LRRC41, LRRC57, LRRC61, LRRN2, LRRTM3, LSS, LY6G6C, LYRM2, LYSMD3, LZTS2, MAD2L2, MAFB, MAG, MAGI3, MALL, MAP2K3, MAP2K5, MAP2K6, MAP3K6, MAP4K1, MAPDA, MAPK1, MAPK15, MAPK8IP3, MAPRE2, MASP2, MB, MBOAT2, MBOAT7, MCEE, MCL1, MCTS1, MDK, MECOM, MED18, MED21, MED7, MEF2D, MEOX1, MESD, METTL17, METTL6, MFN2, MFSD1, MGAT2, MGST3, MICU2, MIEF1, MIEF2, MIX23, MIXL1, MLF2, MLLT6, MMACHC, MMP11, MMP14, MMP9, MMS19, MOB4, MOCOS, MON1B, MOV10, MPC1, MPC2, MPHOSPH10, MRAS, MRPL10, MRPL3, MRPL30, MRPL32, MRPL33, MRPL37, MRPL4, MRPL48, MRPL52, MRPS11, MRPS28, MRPS34, MRPS7, MSH3, MSH6, MSLN, MSMO1, MSRB2, MSTO1, MSX1, MT3, MTA2, MTERF1, MTG1, MTHFD1, MTIF2, MTMR4, MTMR9, MTNR1A, MTOR, MTPAP, MTRR, MVD, MVK, MXRA8, MYBPH, MYH14, MYO10, MYOZ1, NAA15, NAA16, NAA50, NACA, NASP, NAT8, NAV1, NBL1, NBN, NCAPH2, NCOA4, NCOR2, NDOR1, NDST1, NDUFA1, NDUFA12, NDUFA3, NDUFA9, NDUFB4, NDUFB6, NDUFB8, NDUFC1, NDUFS2, NDUFS6, NDUFS8, NDUFV2, NECTIN1, NEFH, NEFL, NEK2, NEK4, NENF, NFATC3, NFE2L2, NFS1, NFX1, NGRN, NHEJ1, NHP2, NID2, NIT2, NKX2-2, NKX3-2, NLE1, NLN, NLRP3, NMD3, NME3, NME6, NMNAT3, NMT2, NNAT, NOC3L, NOCT, NOL6, NOP53, NOS1, NOTCH1, NOXO1, NR1D2, NR3C1, NRAS, NRDC, NRG4, NRROS, NRSN2, NRXN2, NSF, NSMAF, NSUN4, NT5C, NT5C3A, NT5DC3, NTN1, NUAK2, NUB1, NUBP2, NUCKS1, NUDT16L1, NUDT4, NUF2, NUFIP1, NUMBL, NUP35, NUP42, NUP50, NUP93, NXPH3, OCEL1, OCIAD1, OGDH, OLFML2A, OPLAH, OPTC, ORC5, ORC6, OSBPL1A, OSGEP, OTUD7B, OXNAD1, OXT, P3H3, PA2G4, PABPN1, PADI2, PAFAH2, PALM2AKAP2, PANK1, PARD3, PARG, PARK7, PARP16, PARP9, PASK, PATZ1, PAWR, PBX1, PCBD2, PCDH1, PCDH8, PCDHA4, PCDHB12, PCDHB13, PCDHB14, PCDHB2, PCDHB3, PCDHB4, PCDHGA3, PCGF1, PCGF6, PCK2, PCYT2, PDCD6, PDCL3, PDE4A, PDE4DIP, PDE6A, PDE6D, PDE6G, PDE8A, PDHX, PDSS1, PDXP, PEF1, PELP1, PES1, PFKFB3, PGAP6, PGGT1B, PHC1, PHF12, PHF19, PHF23, PHF7, PHLDB1, PHOSPHO2, PHTF2, PHYH, PHYHD1, PICK1, PIGB, PIGO, PIM1, PIP4P2, PIP5K1C, PITPNB, PITRM1, PKDREJ, PKM, PLAAT5, PLCD3, PLCXD1, PLD4, PLEC, PLEKHG2, PLEKHH3, PLK3, PLLP, PLPBP, PLPP6, PLPP7, PLSCR1, PMEPA1, PMM2, PMPCB, PMVK, PNPLA7, PNRC2, POLG2, POLR1E, POLR1F, POLR1G, POLR2I, POLR2J, POLR3D, POMT1, POMT2, POP1, POU2F1, PPARGC1B, PPHLN1, PPIH, PPIL2, PPM1A, PPM1D, PPM1G, PPM1K, PPM1M, PPOX, PPP1R10, PPP1R16A, PPP1R7, PPP1R9B, PPP4R3B, PPP5C, PRAF2, PRCC, PRDM1, PRDM5, PRDX1, PRDX2, PRDX6, PRIMA1, PRKAG3, PRKCD, PRKG1, PRMT2, PRMT5, PRMT7, PRODH, PRPF40A, PRPF6, PRR14, PSD, PSENEN, PSMA5, PSMB10, PSMB2, PSMD1, PSMD8, PSME3, PTCH1, PTGFRN, PTP4A1, PTPRS, PTS, PUS1, PWP1, PWP2, PYCR1, PYGM, PYGO2, QDPR, QPCTL, QSOX2, RAB18, RAB27A, RAB5A, RAB6A, RABIF, RAD1, RAD18, RAD23A, RAD51C, RAD52, RAD54L, RAE1, RAF1, RAI14, RANBP2, RANBP3, RANBP6, RANGAP1, RARB, RASA4, RASSF1, RBCK1, RBM14, RBP7, RCC2, RCCD1, RCE1, RCL1, RCOR2, REEP6, RFC1, RFC5, RFTN2, RGL1, RGMA, RGS9BP, RHEBL1, RHOC, RHOF, RHOV, RIF1, RIN1, RIN2, RIOK2, RLBP1, RMND5B, RNASE4, RNASEH1, RNASEH2A, RNASEH2B, RND2, RND3, RNF121, RNF135, RNF139, RNF168, RNF185, RNF6, RNF7, RNPC3, RNPEPL1, ROBO4, RPA1, RPA3, RPL10A, RPL27, RPL36, RPL36A, RPL37A, RPL38, RPL7A, RPL7L1, RPLP1, RPN2, RPP30, RPS10, RPS13, RPS24, RPS25, RPS27L, RPS3, RPS6KA3, RPS6KB1, RPS7, RPUSD4, RSPH1, RTN3, RTN4IP1, RUFY1, RUFY3, RUNDC3A, RUNX1, RUSC2, RUVBL1, RXRB, RYBP, SAC3D1, SALL1, SAMM50, SAR1B, SASH3, SATB2, SBDS, SCD5, SCFD2, SCML2, SCN4B, SCRN1, SCYL3, SDAD1, SDC1, SDR9C7, SEC24A, SEC61A1, SEC61B, SECISBP2, SEMA4B, SEMA4D, SENP2, SENP3, SEPHS1, SERAC1, SERTAD3, SET, SF3B4, SFMBT2, SFRP1, SFRP4, SFXN3, SGPL1, SGSM2, SGTA, SHARPIN, SHISA2, SHKBP1, SIN3A, SIRPA, SIRT5, SIVA1, SIX5, SKOR1, SLC12A6, SLC12A7, SLC16A13, SLC16A6, SLC19A2, SLC20A2, SLC25A1, SLC25A11, SLC25A12, SLC25A19, SLC25A3, SLC25A32, SLC25A4, SLC26A2, SLC27A1, SLC27A2, SLC29A2, SLC2A9, SLC30A10, SLC30A2, SLC30A3, SLC33A1, SLC35F2, SLC35F4, SLC35H1, SLC37A1, SLC38A2, SLC39A11, SLC39A14, SLC39A6, SLC3A2, SLC44A2, SLC4A8, SLC52A1, SLC6A15, SLC6A6, SLC6A8, SLC7A6, SLC9A8, SLCO4C1, SLCO5A1, SLIT2, SMARCB1, SMARCD2, SMN1, SMPDL3B, SMTNL1, SMYD2, SMYD4, SMYD5, SNAPC3, SNAPC4, SNAPIN, SNRPA, SNRPA1, SNRPC, SNRPD2, SNU13, SNX12, SNX5, SOAT2, SOCS2, SOD1, SORBS1, SOX15, SPAG16, SPESP1, SPG21, SPIC, SPPL3, SPRY1, SPRY2, SPSB1, SPSB3, SPTY2D1, SREBF1, SRPK1, SRSF2, SRSF6, SRXN1, SSBP3, SSBP4, SSR2, STAG1, STAG3, STAT5A, STEAP3, STK11IP, STMN1, STMN2, STOML2, STRA8, STRAP, STX11, STX12, SUGT1, SULF1, SUMO2, SUN5, SURF6, SUV39H2, SYF2, SYNCRIP, SYNJ2BP, SYPL1, SYPL2, TAAR2, TACC2, TAF11, TAF1C, TAGAP, TAGLN2, TALDO1, TAPBP, TARDBP, TBC1D7, TBC1D9, TBL2, TBL3, TBP, TBX10, TBX6, TCEAL1, TCEAL8, TCF15, TCF3, TCIRG1, TCN2, TCP1, TCP11, TDP1, TESK1, TFB1M, TFPT, THAP12, THBS2, THOP1, TIAL1, TIMM10, TIMM17A, TIMM23, TIMM44, TIMM9, TINF2, TJP3, TLCD1, TLE1, TLE2, TM7SF3, TMC6, TMC8, TMCO4, TMED3, TMEM135, TMEM138, TMEM161B, TMEM167A, TMEM177, TMEM26, TMEM37, TMEM41A, TMEM43, TMEM44, TMEM50B, TMEM51, TMEM54, TMEM60, TMEM62, TMEM63C, TMEM79, TMEM88, TMEM9, TMPRSS7, TMT1A, TMX2, TNFRSF13C, TNFRSF21, TNFSF13, TNPO2, TOB1, TOMM20, TOP3A, TPD52L2, TPX2, TRADD, TRAPPC5, TRIB3, TRIM14, TRIM23, TRIM32, TRIM34, TRIM46, TRIM65, TRIM7, TRMT10C, TRMT2A, TSEN34, TSG101, TSGA10, TSLIG1, TSPYL4, TTYH3, TUBAL3, TUBB, TUBD1, TUBGCP2, TUBGCP3, TUFT1, TULP3, TULP4, TUT1, TXNDC12, TXNDC17, TXNIP, TXNL4A, TYW2, U2AF1L4, UBA52, UBC, UBE2D3, UBE2G2, UBE3A, UBL3, UBL4A, UBTD1, UBXN8, UCHL1, UFC1, UGT1A5, UHRF2, UNK, UQCRH, USP1, USP10, USP11, USP14, USP38, USP5, USP53, UTP11, UTRN, VAC14, VAPA, VARS2, VAT1, VCPIP1, VKORC1, VPS35, VPS36, VPS50, WASF3, WDFY1, WDFY2, WDR18, WDR3, WDR36, WDR4, WDR45B, WDR47, WDR55, WDR74, WFDC2, WFIKKN2, WNT11, WNT16, WNT8A, WSB1, XBP1, XPO4, XPO6, XPO7, YIF1B, YIPF3, ZBTB40, ZBTB43, ZBTB6, ZCCHC18, ZDHHC12, ZFP1, ZFP36, ZFP91, ZFYVE26, ZFYVE28, ZKSCAN5, ZMAT2, ZMYM6, ZMYND12, ZNF280B, ZNF445, ZNF496, ZNRD2, ZPBP, ZSCAN10

Column: STEM-32-2605-s005.xls-Sheet1-Rex1
Caption: Supporting Information Table 5  Click here for additional data file
Genes (1172): AARD, AARS2, AATF, ABCB8, ABCG1, ABHD11, ABHD14B, ABHD16A, ABHD2, ABHD3, ACADM, ACADS, ACAP3, ACBD4, ACD, ACOT7, ACP6, ACSL3, ACTB, ACTG1, ACTN1, ACTRT3, ACYP2, ADAM15, ADAMTS4, ADCY1, ADK, ADORA1, ADPGK, ADRB1, ADRB3, AEBP2, AEN, AFG1L, AFG2A, AGO3, AGPAT1, AHCY, AHSA1, AK2, AKAP12, ALDH1A2, ALDH1L1, ALDH3A2, ALDH9A1, ALG2, AMACR, AMT, ANGPTL6, ANKIB1, ANKMY1, ANKRD13C, ANKRD37, ANKRD39, ANKRD49, ANKRD6, ANKS1A, ANO6, AOX1, AP1S1, APBA3, APOA2, APOC1, AQP3, AQP5, ARF1, ARF4, ARHGAP11A, ARHGAP12, ARHGAP22, ARHGAP28, ARHGDIA, ARHGEF10, ARID3A, ARIH2, ARL8A, ARMC9, ARMCX2, ARNT, ARPC3, ARSA, ARSK, ARV1, ASB7, ASIC4, ASRGL1, ASS1, ASXL1, ATAD2, ATF7, ATG10, ATN1, ATP11B, ATP1A1, ATP1A3, ATP1B1, ATP23, ATP2A2, ATP5MC2, ATP5MC3, ATP6V0B, ATP9A, ATPAF2, AURKA, AVPI1, B3GNT7, BAG5, BAIAP2, BAK1, BANP, BAZ2A, BCAM, BCAR1, BCL2, BCS1L, BDNF, BFAR, BIRC2, BLOC1S6, BLVRA, BMS1, BNC1, BOP1, BRI3BP, BRWD1, BSDC1, BTBD9, BTF3L4, BTG2, BYSL, BZW2, C1QA, C1QL1, C1QTNF5, CABLES2, CABP1, CABYR, CACNB1, CALB2, CALU, CAPN5, CAVIN3, CBX1, CBX7, CCDC18, CCDC25, CCDC32, CCDC68, CCDC86, CCDC93, CCL27, CCN1, CCNI, CCNT2, CCR6, CD2BP2, CD37, CD38, CD55, CDC14B, CDC25A, CDC37L1, CDC42EP2, CDC7, CDCA8, CDH1, CDH24, CDH7, CDK20, CDK2AP2, CDK5, CDK5RAP1, CDK5RAP3, CDK6, CDK8, CDV3, CDX1, CELF1, CELSR1, CEND1, CENPU, CEP68, CEP70, CEP78, CEPT1, CERS4, CFAP263, CHCHD1, CHPT1, CHRAC1, CHRM4, CITED2, CKB, CKS2, CLCF1, CLN8, CLPP, CMTM1, CMTM3, CNOT4, CNOT9, CNPY3, CNTROB, COL18A1, COLGALT1, COMMD10, COPG1, COPS3, COPS7B, COQ10B, COQ6, COQ8A, COX10, COX5A, COX5B, COX6C, CPSF3, CPT1A, CRIPTO, CRK, CSNK1A1, CSNK1G1, CSRNP1, CST3, CSTF1, CTSF, CUL4A, CUX1, CXCL14, CYB5R1, DACT2, DAPK1, DCAF8, DCLK2, DCUN1D5, DDAH1, DDAH2, DDX18, DDX20, DEDD, DENND2B, DENND2C, DENR, DGCR8, DHCR7, DHX15, DHX33, DIDO1, DKK3, DLC1, DLEU7, DLST, DNAJB6, DNAJC4, DNER, DOCK1, DOP1B, DPH3, DPYSL2, DRAM2, DRC9, DST, DUSP3, DUSP6, DYNC2H1, DZIP1, DZIP1L, E2F2, E2F4, E2F7, EAF1, EBF2, EBNA1BP2, ECD, ECEL1, EDC4, EDN2, EDNRB, EED, EEF1G, EFHD2, EFTUD2, EHD1, EHMT2, EIF1, EIF2AK1, EIF2B2, EIF3D, EIF4B, EIF4EBP3, EIF4ENIF1, EIF4G2, ELMO3, ELP2, EMILIN1, ENPP4, ENPP7, ENSA, ENTPD5, EPAS1, EPB41, EPHA2, EPHB2, EPHB4, EPHX2, EPS8L2, ERCC8, ERI1, ERLIN1, ESCO2, ETV5, EVL, EVX1, EXOC3L1, EXTL2, EZH1, FAAH, FABP3, FADS6, FAF1, FAM3D, FASTKD3, FBLN1, FBXL22, FBXL8, FBXO15, FBXO16, FBXO6, FCHSD2, FEV, FGF1, FGF18, FGFR2, FGR, FIBP, FIZ1, FKBP11, FLNB, FMNL1, FN1, FOS, FOXB1, FOXE1, FOXO3, FRAT1, FRS3, FTSJ3, FUBP3, FXYD1, FYCO1, FYRD1, FZD2, G6PC3, GADD45G, GAPDH, GATAD2A, GBX2, GDF3, GFM2, GGA3, GIMAP5, GJA1, GJB3, GJB5, GJC1, GLDC, GLIS2, GLIS3, GLRX5, GLUL, GNA11, GNA13, GNGT2, GOLGA7, GOLM1, GP5, GPA33, GPC2, GPD1, GPKOW, GPN3, GPR139, GPR150, GPS2, GRAMD2A, GRHL3, GRN, GRSF1, GRTP1, GSE1, GSTO2, GTF2H5, GTPBP2, GUCA2A, GUF1, GZMM, H1-0, H1-1, H1-3, H1-5, H2AC7, H2AC8, H2BC26, H3C1, H3C11, H3C4, H3C8, H4C1, H4C11, HADHA, HADHB, HAGH, HAS2, HAUS2, HBS1L, HCK, HEATR3, HELB, HEXIM1, HEXIM2, HIF3A, HINT2, HIRIP3, HK2, HMG20B, HMMR, HMX3, HNRNPC, HNRNPDL, HNRNPH2, HNRNPR, HOMEZ, HOOK2, HORMAD2, HOXA2, HOXA7, HOXB1, HOXC12, HOXD4, HS3ST3B1, HSD17B14, HSD17B8, HSF4, HSP90B1, HSPA12B, HSPA2, HSPA5, HUNK, HUWE1, HYOU1, ID2, IDH1, IER5L, IFITM1, IFITM2, IFITM5, IFRD1, IFT27, IFT38, IL23A, IL25, IL36R, IL6ST, IMPA2, IMPDH2, INHA, INO80E, INSIG1, INTS3, IPO13, IRF6, IRGQ, ISLR2, ISYNA1, ITFG1, ITGAV, ITPK1, ITPKC, IVD, JAK3, JAKMIP1, JAM3, KANK4, KCNA5, KCNC2, KCNF1, KCNH2, KCNK13, KCNK5, KCNS2, KDM3A, KDM5B, KDM8, KIF1C, KIFC1, KIFC3, KIT, KLF5, KLHDC8B, KLHL21, KLK15, KMT5B, KRR1, KRT222, KYAT1, L3MBTL2, LAPTM5, LARGE2, LASP1, LDB1, LEFTY2, LEMD2, LEPROT, LGR6, LHB, LIPH, LMAN2L, LMBRD2, LMF2, LMTK3, LPAR6, LPIN1, LRP4, LRP8, LRPPRC, LRRC20, LRRC24, LRRC25, LRRC34, LSG1, LTV1, LY6G5B, LY6G6C, LY6G6D, LYPLAL1, LZTS2, MAF1, MAFB, MAK16, MALL, MAN2C1, MAP1LC3B, MAP2K3, MAP2K5, MAP2K6, MAP2K7, MAP3K1, MAPKAPK2, MARK2, MBOAT2, MBOAT7, MBTPS1, MCCC2, MCEE, MCF2L, MCM8, MCPH1, MDH1B, MDK, MED21, MEF2D, METTL17, MFN2, MFRP, MGAT3, MIB2, MIEF2, MITD1, MLF2, MLH1, MLLT11, MLXIPL, MME, MMP25, MMP9, MNX1, MOG, MORF4L2, MPC1, MPZ, MRAS, MRE11, MRPL20, MRPL22, MRPL24, MRPL36, MRPL39, MRPL58, MRPS11, MRPS15, MRPS23, MRPS25, MRPS5, MRPS7, MSH3, MSI2, MSRA, MSRB2, MTFMT, MTHFD1, MTNR1A, MTPAP, MTSS1, MUTYH, MVP, MYBL2, MYBPH, MYO10, MYO5A, MYO7B, NAA38, NADSYN1, NANOG, NARS2, NASP, NBN, NCEH1, NCK2, NCLN, NCOR2, NDOR1, NDRG4, NDUFA1, NDUFA3, NDUFA9, NDUFB11, NDUFB4, NDUFB8, NDUFC1, NDUFS5, NDUFS6, NDUFS7, NDUFS8, NEDD4, NEFH, NET1, NEUROG2, NFATC2, NFATC4, NFKBIA, NHLRC1, NIT2, NKG7, NKX2-3, NME4, NME6, NOC4L, NOCT, NODAL, NOL11, NOLC1, NOP10, NOTCH1, NOXO1, NQO1, NR2E3, NRAS, NRBF2, NRSN1, NRXN2, NSUN2, NSUN6, NT5DC1, NUDT4, NUDT9, NUMA1, NUP107, NUP133, NUP155, NUP54, NUTM1, NXNL1, NXPH3, OAT, OPLAH, ORAI2, ORC5, OSCAR, OSR2, OVGP1, OXT, PA2G4, PABPC4, PAFAH2, PANK1, PANK4, PAOX, PAQR4, PARG, PARN, PARP11, PARP3, PARVB, PATZ1, PAX6, PAXIP1, PCBD2, PCDH8, PCDHB12, PCDHB13, PCDHGB4, PCOLCE, PDCD11, PDCD6, PDCL3, PDGFA, PDGFB, PDGFC, PDIK1L, PDK1, PDPN, PDRG1, PDSS1, PDXP, PER2, PEX5, PFDN1, PGGT1B, PGK1, PGLYRP1, PGM2, PHACTR1, PHKG2, PHLDA3, PHLDB1, PHYH, PICK1, PIGB, PIGO, PIGV, PIKFYVE, PIP5K1C, PISD, PITPNB, PKDREJ, PKN2, PLAAT5, PLEC, PLEKHG2, PLEKHG5, PLEKHH3, PLIN2, PLK3, PLPP7, PML, PNPT1, PNRC2, POLI, POLR2F, POLR2H, POLR3E, POU2F3, POU3F1, PPAN, PPHLN1, PPM1J, PPM1M, PPOX, PPP2R5B, PPTC7, PRC1, PRDM4, PRDX3, PRKAG2, PRKAG3, PRKRIP1, PRMT6, PRMT8, PRPF19, PRPF38B, PRPF8, PRR14, PSAP, PSAT1, PSENEN, PSMA5, PSMB1, PSMB2, PSMB3, PSMC2, PSMD1, PSMD5, PSMD8, PSMG2, PTDSS2, PTGER1, PTGER2, PTGES2, PTGES3, PTK7, PTP4A1, PTS, PTTG1IP, PUS1, PWWP2B, R3HDM1, RAB35, RAB3IL1, RAB6A, RABGGTA, RABGGTB, RABIF, RAD18, RARG, RASA4, RASAL2, RASIP1, RASSF1, RASSF7, RB1CC1, RBBP5, RBPMS2, RBSN, RCBTB1, RCOR2, RDH11, RDH5, RECQL4, REEP3, REV1, RFX4, RGL1, RGS14, RHBDF2, RHEBL1, RHOV, RIBC1, RIOX2, RIPK3, RNASE4, RNASEH1, RNASEH2B, RNASEL, RNF13, RNF135, RNF167, RNF168, RNF2, RNF38, RNF44, RNF5, RNPC3, RPL11, RPL14, RPL17, RPL27A, RPL35, RPL36A, RPL36AL, RPL7, RPL7A, RPL7L1, RPL9, RPLP1, RPP25, RPRM, RPS14, RPS3A, RPS6KA3, RPUSD2, RREB1, RSPH1, RTN3, RUSC2, RUVBL1, RUVBL2, RXRB, SALL2, SAMD4B, SAMM50, SBNO2, SCAP, SCARA5, SCARB2, SCML2, SCRN1, SCRT1, SDC1, SDHA, SDHB, SDHC, SDR9C7, SEC14L1, SEC22C, SEC24C, SEC61A1, SEC61G, SELENOK, SERF2, SERTAD3, SETD3, SF3B5, SGF29, SGO1, SGPL1, SH2B1, SH3BGRL2, SH3TC1, SHC1, SHMT1, SHMT2, SIX3, SLC17A7, SLC19A2, SLC20A1, SLC25A20, SLC25A29, SLC25A3, SLC25A36, SLC25A4, SLC26A9, SLC27A1, SLC28A1, SLC2A3, SLC35E3, SLC37A1, SLC39A10, SLC39A11, SLC41A1, SLC44A2, SLC44A3, SLC44A4, SLC4A9, SLC66A3, SLC6A15, SLC6A8, SLC7A3, SLCO5A1, SMC1A, SMG5, SMS, SMYD3, SNAP23, SNAPC1, SNRPA1, SNRPC, SNRPD3, SNRPG, SNURF, SNX30, SNX4, SNX8, SOAT2, SOCS2, SOCS4, SOD2, SORBS1, SOX13, SOX2, SOX30, SOX7, SP2, SP9, SPAG8, SPATA17, SPATA7, SPATS2, SPC25, SPHK2, SPRED1, SPRY1, SPRYD3, SPSB4, SRD5A1, SREBF1, SRFBP1, SRMS, SRPK1, SRSF2, SS18L1, SSR2, SSU72, STAG1, STAM2, STARD5, STARD7, STEAP3, STK11, STK31, STK32A, STOML1, STT3B, STX5, SUGT1, SULF2, SULT4A1, SUN1, SUN2, SURF6, SUSD4, SUZ12, SYCE2, SYNCRIP, SYNGR4, SYNJ2BP, SYNM, SYNPO2L, SYPL1, TAC4, TAF1D, TASP1, TBC1D1, TBC1D13, TBC1D16, TBC1D2, TBL1XR1, TBL2, TBP, TBXT, TCEA1, TCEA3, TCIRG1, TCL1A, TCP1, TECR, TELO2, TENT4A, TEX264, TGIF2, THAP12, THRAP3, TIAM1, TICAM1, TIMM23, TIMM8B, TIPARP, TJP3, TK1, TLE2, TLE4, TLE5, TLE6, TLNRD1, TLR3, TLX2, TM9SF4, TMC6, TMC8, TMED5, TMEFF1, TMEM126B, TMEM131, TMEM143, TMEM145, TMEM175, TMEM270, TMEM33, TMEM37, TMEM40, TMEM51, TMEM54, TMEM63C, TMEM74, TMOD3, TMT1A, TNFRSF19, TNFSF13, TNNT3, TNPO3, TOE1, TOMM40L, TOMM7, TOMM70, TONSL, TPGS1, TRAF7, TRAM2, TRAP1, TRAPPC12, TRH, TRIM25, TRIM62, TRIM8, TRIP12, TRMT10A, TRMT5, TRPC4AP, TRPM4, TRPT1, TSC2, TSEN34, TSR1, TTK, TTPA, TUBB2A, TUBB3, TUFM, TULP2, TXN2, TXNL4A, TXNRD2, TYW1, UBAC2, UBAP2, UBE2V1, UBE3A, UBE3C, UBIAD1, UBL4A, UBTD1, UCHL1, UCK2, UGGT1, UNC45B, UPP1, UQCRH, USF1, USP10, USP14, USP16, USP21, USP22, USP48, UTP14A, UTP15, UTP6, VARS2, VCL, VDAC1, VEGFB, VEGFC, VGF, VPS25, VPS50, VTI1A, WDHD1, WDR35, WDR37, WDR41, WDR46, WDR77, WIPI2, WIZ, WRAP53, WWC2, XKR8, XPO5, XRN2, YIPF2, YPEL2, YPEL3, YRDC, YWHAG, ZAR1, ZBTB38, ZBTB40, ZBTB44, ZC3H8, ZC3HAV1, ZCCHC14, ZCRB1, ZDHHC6, ZER1, ZFP28, ZFP3, ZFP36, ZFP36L1, ZFP57, ZFX, ZFYVE28, ZGPAT, ZIC2, ZIC5, ZMPSTE24, ZNF106, ZNF148, ZNF260, ZNF496, ZNF750, ZNRD2, ZRANB2, ZSWIM1

Column: STEM-32-2605-s005.xls-Sheet1-ClassI
Caption: Supporting Information Table 5  Click here for additional data file
Genes (1369): AAAS, AARS2, ABCA7, ABCG1, ABHD2, ABL1, ABRA, ACAD11, ACLY, ACO1, ACOT1, ACOT8, ACP6, ACSL1, ACTL6A, ACTN3, ACTR2, ACTRT3, ADAM23, ADAM8, ADAMTSL4, ADAP1, ADGRA2, ADGRG5, ADIPOQ, ADIPOR2, ADNP, ADRB3, ADRM1, AEBP2, AFF1, AGFG2, AGTRAP, AHDC1, AHSA1, AK3, AKAP1, ALDH1A2, ALDH1B1, ALG12, ALG13, ALG6, ALKBH4, ALS2CL, AMACR, AMH, AMPD1, ANKRD34A, ANKRD35, ANKRD6, ANP32A, AP1G2, AP1M1, AP2M1, AP3M2, AP3S1, AP4M1, APC2, APOBEC1, APOC1, APOE, APOF, APRT, APTX, ARFRP1, ARHGAP12, ARHGAP45, ARHGAP8, ARHGEF1, ARHGEF18, ARHGEF19, ARHGEF2, ARID5B, ARIH1, ARL15, ARL3, ARL4A, ARL6IP5, ARMC9, ARMCX1, ARPP19, ARRDC2, ARSA, ARSG, ASAP3, ASB16, ASB6, ASCC1, ASF1B, ASNS, ASPSCR1, ASXL1, ATCAY, ATF7IP, ATG10, ATG12, ATG4C, ATOH7, ATP11B, ATP1A1, ATP1B1, ATP1B2, ATP5F1B, ATP5F1D, ATP5PB, ATP5PF, ATP9A, B3GNT2, B3GNT3, B3GNT7, BACH1, BANP, BARX2, BASP1, BAZ2A, BBS1, BBS2, BCAM, BCAR3, BCAS2, BCAT2, BCL3, BDH2, BFSP2, BMF, BRCA1, BRD1, BRMS1, BSDC1, BST1, BTBD9, BTN2A2, BUD13, BUD23, C2CD2L, CALCOCO2, CALM2, CALM3, CAMK2N1, CAPRIN1, CASQ2, CBARP, CBFA2T2, CBLC, CBX1, CBX7, CC2D1A, CCDC102A, CCDC124, CCDC3, CCDC77, CCDC87, CCHCR1, CCKAR, CCN2, CCNA2, CCNC, CCND3, CCNE1, CCNT2, CCS, CD109, CD2BP2, CD300E, CD38, CD68, CD79A, CD9, CDC25C, CDC37L1, CDC42EP3, CDC42EP4, CDCA3, CDCA5, CDH3, CDH5, CDK17, CDK19, CDK5, CDKN1B, CDO1, CDR2, CDSN, CDYL2, CEL, CELF3, CENPL, CEP120, CEP68, CERS6, CHAF1A, CHCHD2, CHCHD5, CHD1, CHD4, CHD9, CHEK2, CHFR, CHIC2, CHKA, CHKB, CHMP2A, CHMP4C, CHRNB1, CHRND, CHRNG, CIC, CIDEA, CIT, CKAP4, CLASRP, CLCN6, CLDN3, CLDN4, CLIP3, CLK1, CLN3, CLOCK, CMKLR2, CNN2, CNNM2, CNOT10, CNP, CNPY1, COBL, COIL, COMMD7, COPS6, COPS7B, COQ9, COX19, COX6B1, CPE, CRADD, CREB3L3, CREBL2, CRH, CRIP2, CRIPTO, CRMP1, CROCC, CRYGS, CSAD, CSNK1E, CSNK1G2, CSPG5, CSRNP1, CSRP1, CSRP2, CSTF3, CTH, CTNNA1, CTNNB1, CTRB1, CTRL, CTSA, CTSF, CUL3, CWC25, CXXC1, CXXC5, CYB5A, CYP2S1, CYP7B1, DAB1, DACT1, DALRD3, DAPK3, DARS2, DBF4, DBI, DCP1A, DCSTAMP, DCTN2, DCUN1D3, DDC, DDIT4, DDOST, DDX28, DDX3X, DDX56, DEDD2, DEFB1, DENND2B, DENND2C, DGKE, DHDH, DHRS7, DHX38, DHX40, DHX8, DICER1, DIDO1, DLC1, DLL4, DMRT1, DNA2, DNAH2, DNAI7, DNAJB12, DNAJC19, DNAJC30, DNASE1, DNMT1, DNMT3B, DNTTIP2, DOCK6, DOCK7, DOK4, DPAGT1, DPEP3, DPF1, DPM1, DPP3, DPPA2, DPPA3, DPPA4, DPYS, DPYSL4, DRC5, DSE, DSTYK, DUS1L, DUS2, DUSP1, DUSP10, DUSP3, DYNC1I2, DYNLL1, E2F2, E2F4, EBI3, ECH1, ECHDC2, ECT2, EEF1B2, EEF2, EEF2K, EFEMP2, EFNA4, EFNB3, EGR1, EHF, EIF2B5, EIF4A1, EIF4A2, EIF4E2, EIF4EBP1, EIF4EBP2, ELAVL2, ELAVL4, ELK3, ELMO3, ELOA, ELOVL7, ENAH, ENC1, ENDOG, ENO1, ENPP3, ENSA, EP400, EPHA2, EPHA4, EPHB4, EPS8, ERAS, ERBB3, ERC2, ERF, ERRFI1, ESRRB, ESYT1, ETFB, ETFRF1, ETNK2, ETV1, ETV5, ETV6, EXD1, EXOC3L1, EXOC7, EYA1, EZH1, F13B, F2R, F2RL1, FAH, FAM3D, FBLIM1, FBXL12, FBXL13, FBXL19, FBXL8, FBXO11, FBXO15, FBXO17, FBXO27, FBXO36, FBXW10, FCGR1A, FCGR2B, FDFT1, FGD1, FGD2, FGF1, FGF11, FGF17, FGF4, FGFR2, FGFR4, FGR, FHOD1, FKBP10, FKBP4, FKBP5, FKTN, FN1, FNBP1, FOS, FOXJ2, FOXP4, FRAT2, FREM2, FSCN1, FUBP3, FXR2, FXYD2, FXYD6, FZD2, FZD7, FZD8, G3BP2, GABBR1, GABPA, GABRP, GADD45A, GADD45B, GADD45G, GALK1, GALNS, GAN, GAST, GATA1, GATAD2A, GCNT2, GDF3, GEMIN4, GEMIN7, GFI1B, GFUS, GGT6, GIP, GJA1, GJB3, GJC1, GLI2, GLO1, GLOD5, GLS, GLS2, GNB5, GNMT, GOLGA3, GOLM1, GOT1L1, GPA33, GPD2, GPR107, GPR19, GPR4, GPX4, GRHL3, GRK6, GRM4, GRPEL2, GSK3A, GSS, GSTA4, GTF3C3, GTF3C5, GZF1, H1-1, H1-2, H1-3, H1-5, H1-6, H2AC12, H2AC15, H2AC8, H2AX, H2AZ1, H2BC11, H2BC12, H2BC13, H2BC14, H2BC15, H2BC3, H3-3B, H3C11, H3C3, H4C11, H4C12, H4C2, H4C3, H4C4, H4C6, H4C8, HACD2, HAP1, HAS3, HBP1, HDAC9, HECTD3, HELB, HESX1, HEXB, HFE, HIGD1B, HINFP, HK2, HMGA1, HMGB1, HMGB2, HMGCR, HNRNPAB, HNRNPR, HNRNPU, HOMER3, HOOK2, HOXB1, HOXB13, HPCA, HPD, HPGD, HRH2, HS3ST3B1, HS6ST1, HSCB, HSD17B11, HSD17B14, HSF4, HSP90AA1, HSP90AB1, HSPA8, HSPB8, HTR5A, HVCN1, ICAM1, ICAM4, ICAM5, ID1, ID2, ID3, IDH2, IDUA, IFITM1, IFITM2, IFITM3, IFITM5, IFNAR2, IFT52, IGF2BP1, IGFBPL1, IKZF4, IL17F, IL17RB, IL17RD, IL6ST, IMMP2L, INA, INHBB, INO80, INSL3, INSM1, IPO11, IQGAP1, IREB2, IRF9, IRGQ, ITFG2, ITGA10, ITGA9, ITGB7, ITPK1, ITPRID1, IZUMO1, JAM2, JARID2, JOSD2, JUNB, JUP, KANK2, KANK4, KAT2B, KAT6B, KAT7, KATNB1, KCNG1, KCNK7, KCNN1, KCNN2, KCTD15, KCTD19, KDM3B, KDM5B, KDM8, KIAA1217, KIF14, KIF21A, KIF5A, KIF5B, KIFC3, KISS1, KIT, KLC4, KLF13, KLF2, KLF3, KLF4, KLF5, KLF7, KLF9, KLHDC3, KLHDC7A, KLHL12, KLHL24, KLHL34, KLHL5, KMT2C, KMT5B, KMT5C, KRAS, KRTAP13-1, KYAT1, LAMA1, LAMA5, LAMC2, LATS2, LBR, LCAT, LDHB, LDHD, LDLR, LEF1, LEFTY1, LEFTY2, LEMD1, LGR4, LHB, LIFR, LIME1, LIN54, LIN7B, LIPH, LLGL1, LMBRD1, LMNA, LPP, LRP10, LRRC2, LRRC34, LRRC52, LRRN2, LRRTM3, LTBR, LYPLA1, LYRM1, LYSMD3, M6PR, MACROH2A1, MACROH2A2, MAD2L1, MAEL, MAFF, MAFG, MANBA, MAP2K2, MAP4K4, MAPK6, MAPK8IP2, MAPK9, MARCKSL1, MARK2, MB, MBD3, MBIP, MBTPS2, MCF2L, MCL1, MCM3, MCTS1, MDC1, MDFI, MDK, MEA1, MED23, MED29, MEOX1, METTL27, MEX3D, MIB2, MICAL1, MIDN, MIP, MKRN1, MLLT6, MME, MMP14, MMP20, MMRN2, MND1, MOAP1, MOB4, MOBP, MOG, MORC1, MORC3, MPDU1, MPP2, MRAS, MREG, MRFAP1, MRM2, MRPL2, MRPL39, MRPL4, MRPL47, MRPL51, MRPL9, MRPS23, MRPS25, MSH5, MSH6, MSI2, MT3, MTA3, MTDH, MTERF2, MTF2, MTHFR, MTMR12, MTMR9, MTPAP, MTRF1L, MUC1, MYB, MYBL1, MYBL2, MYBPH, MYC, MYCL, MYCN, MYD88, MYH9, MYL11, MYL6B, MYNN, MYO10, MYO1B, MZF1, NANOG, NANOS3, NAPG, NAPRT, NAT10, NBR1, NCAM1, NCAPD2, NCBP2, NCOA3, NCOR1, NDRG3, NDUFAF1, NDUFB3, NDUFB4, NDUFB5, NDUFB6, NDUFS1, NDUFS4, NDUFS5, NDUFS6, NDUFS8, NECTIN2, NECTIN3, NEURL2, NEUROG1, NFAT5, NFIB, NFKBIA, NFKBIE, NFU1, NGDN, NGFR, NID2, NKIRAS2, NOD2, NODAL, NOL3, NONO, NOTCH1, NPAS4, NPB, NPC1L1, NPPB, NR5A2, NRARP, NRIP2, NRN1L, NSD1, NTAN1, NTF4, NTN1, NUCB1, NUCKS1, NUDCD3, NUDT1, NUDT3, NUDT4, NUFIP2, NUP133, NXPH3, OAZ3, OGDH, OPA1, ORC5, OSBPL10, OVCA2, OXA1L, OXR1, P2RX3, PAF1, PAFAH2, PALM2AKAP2, PAQR7, PAQR8, PAWR, PCCB, PCDHGC3, PCDHGC4, PCGF2, PCGF6, PCMTD1, PCOLCE, PCYT2, PDE1B, PDE6D, PDE9A, PDGFA, PDGFC, PDGFRL, PDLIM1, PDLIM5, PDPN, PECAM1, PECR, PELO, PER2, PEX11B, PEX6, PGAM5, PGC, PGGHG, PGS1, PHACTR4, PHC1, PHF21A, PHTF2, PIAS3, PIGB, PIGL, PIGZ, PIK3R3, PIK3R5, PIM1, PIN4, PIP4K2B, PIPOX, PITPNC1, PIWIL2, PKD2, PKIA, PKN3, PKNOX1, PLA2G10, PLA2G1B, PLAUR, PLCB3, PLCXD1, PLEKHA1, PLEKHF2, PLEKHG1, PLEKHG4, PLEKHG6, PLK3, PLPP1, PLPP3, PLPP6, PLSCR1, PLSCR2, PML, PNPLA6, POLDIP3, POLR1F, POLR1H, POLR2A, POLR2C, POLR2E, POLR2J, POLR3E, POLR3GL, PORCN, POU4F2, POU5F1, PPFIBP2, PPHLN1, PPM1F, PPM1M, PPP1CC, PPP1R11, PPP1R1A, PPP1R21, PPP1R7, PPP2R2D, PPP2R5D, PRDM1, PRDM14, PRELID2, PREPL, PRF1, PRKCB, PRKCQ, PRKRIP1, PRMT8, PSEN1, PSEN2, PSMB10, PSMD12, PSMD13, PSMD8, PSMD9, PSORS1C2, PTCH1, PTCH2, PTCRA, PTMA, PTPN3, PTPRK, PTPRZ1, PUS1, PVR, PYCR1, PYCR2, QKI, RAB12, RAB14, RAB19, RAB25, RAB27A, RAB29, RAB2B, RABIF, RAC3, RAD54L, RAI14, RALGDS, RALGPS2, RANBP17, RAPGEF1, RARG, RASA2, RASA4, RASL11A, RAVER1, RBBP5, RBBP7, RBM14, RBM4, RBM4B, RBM8A, RBMX, RBPJ, RBPMS, RBSN, RCC1, RCC1L, RCN1, RCOR2, RECQL5, REEP2, REEP3, REEP5, REEP6, REL, RELB, RERG, REST, RFC3, RFX1, RFX2, RFX4, RHOF, RHPN2, RIC8B, RIF1, RIGI, RLIM, RMND5B, RNF125, RNF135, RNF168, ROCK2, RPAP1, RPGRIP1, RPL18A, RPL7L1, RPS10, RPS19, RPS21, RPS26, RPS6KA1, RPS6KA5, RPS8, RRAGD, RRN3, RSBN1, RSPH1, RTEL1, RTP3, RUNX1T1, RXFP4, S1PR2, SALL1, SALL4, SAMD7, SAP30BP, SASS6, SAT2, SAXO6, SBK1, SBNO2, SCAF4, SCAMP1, SCD, SCD5, SCGB3A1, SCHIP1, SCYL1, SELENOK, SEMA4B, SEPHS2, SESN3, SET, SETD1B, SETX, SF3A2, SFRP1, SFXN1, SFXN2, SGK1, SGSM1, SH2D4B, SHANK3, SHBG, SHE, SHF, SHROOM3, SIRT7, SIX4, SKAP2, SKIL, SLAIN2, SLC12A4, SLC15A1, SLC16A14, SLC16A6, SLC17A2, SLC1A5, SLC20A1, SLC25A1, SLC25A16, SLC25A34, SLC25A36, SLC25A4, SLC25A40, SLC25A45, SLC25A5, SLC27A2, SLC27A5, SLC29A1, SLC2A1, SLC2A3, SLC31A2, SLC35A3, SLC35B4, SLC37A1, SLC37A3, SLC39A10, SLC39A14, SLC41A1, SLC41A3, SLC43A1, SLC44A3, SLC5A11, SLC5A5, SLC71A1, SLC7A3, SLC7A7, SLC9A5, SLC9A9, SLCO4C1, SLCO5A1, SMAD6, SMAD7, SMCR8, SMG7, SMTNL1, SMUG1, SNAI1, SNAPC3, SNCG, SNF8, SNTA1, SNTB2, SNX10, SNX11, SOAT2, SOCS3, SOCS5, SOX13, SOX15, SOX2, SP3, SPAG6, SPATS1, SPC24, SPEN, SPHK2, SPIC, SPP1, SPRED1, SPRY2, SPRY4, SPRYD4, SPTLC2, SRCIN1, SRGAP3, SRL, SRP19, SRP9, SRSF9, SSR2, ST6GALNAC3, ST8SIA6, STAT1, STAT2, STEAP2, STK35, STK38, STMN1, STMN2, STMN3, STOML1, STXBP1, SULF1, SULF2, SUN1, SUV39H1, SYNCRIP, SYT9, TAF5, TAPBPL, TBC1D10B, TBC1D13, TBC1D25, TBX3, TCEA1, TCEA3, TCF19, TCF3, TCF7, TCP11L2, TEAD1, TEC, TEK, TENM4, TEX264, TFDP2, TFEB, TGIF1, THBS2, THTPA, TIA1, TIGD2, TIMM10, TIMP4, TINF2, TLE3, TLE4, TLNRD1, TMED4, TMEFF1, TMEM131, TMEM154, TMEM169, TMEM179, TMEM270, TMEM37, TMEM40, TMEM51, TMEM60, TMEM63A, TMEM63B, TMEM81, TMEM98, TMPRSS13, TNFAIP6, TNFRSF19, TNFRSF1A, TNFSF13, TNIP2, TNRC6B, TNRC6C, TNS3, TOM1, TOMM40, TOP1, TOP3A, TOP3B, TOPORS, TOR1A, TOR1B, TOX4, TP53, TPD52, TRADD, TRAK1, TRAP1, TRAPPC2L, TRH, TRIM2, TRIM25, TRIM28, TRIM38, TRIM47, TRIM65, TRIM71, TRIM8, TRIP12, TRMT10B, TRPS1, TRPV2, TSC1, TSC22D1, TSPAN14, TSPYL1, TSSK3, TTF1, TTLL3, TTLL6, TUBA1A, TUBA1C, TUBB, TUBB2A, TUBB2B, TUBE1, TUBGCP2, TUT1, TWF2, TXNIP, TXNL4B, TYK2, TYRO3, UBA3, UBA5, UBB, UBC, UBE2D2, UBE2H, UBE2M, UBE2N, UBE2Z, UBL5, UBXN2A, UCK2, UHRF2, ULK1, UNC13D, UNK, UPP1, UQCR11, URM1, USF1, USO1, USP5, UTF1, VAMP1, VANGL1, VEGFC, VGF, VMA22, VPREB1, VPREB3, VPS28, VPS4A, VTI1A, VWF, WASF2, WBP2, WDR18, WDR6, WDR77, WIPI2, WRAP53, WSB2, XPA, XPNPEP2, XPO6, XRCC1, XRCC5, YJU2B, YLPM1, YPEL5, YWHAG, ZBED4, ZBTB24, ZBTB37, ZBTB4, ZBTB40, ZBTB41, ZBTB45, ZBTB7A, ZC3H11A, ZDHHC12, ZDHHC17, ZDHHC18, ZDHHC24, ZDHHC6, ZER1, ZFAND1, ZFHX2, ZFP1, ZFP36L1, ZFP37, ZFP42, ZFP57, ZFP90, ZFPL1, ZFR, ZFYVE1, ZGPAT, ZIC3, ZIC5, ZMAT5, ZMIZ2, ZMYM3, ZMYND8, ZNF219, ZNF280B, ZNF296, ZNF423, ZNF496, ZNF568, ZNF638, ZSCAN10, ZSCAN2, ZSWIM1, ZSWIM4, ZW10
